Source: Rummagene, which extracts columns of genes from supplementary tables. Genes are given as human symbols even where the study used another organism, and not in the table's order.

Genes (5): DIAPH2, GLA, L1CAM, PAK3, UBA1
Column: 439_2011_1007_MOESM4_ESM.doc-1-gene_name
Caption: Supplementary material 4 (DOC 275 kb)

Genes (8): ARHGAP36, ARHGEF9, BAD, BCAP31, BRWD3, CDX4, CFAP47, CNKSR2
Column: 439_2011_1007_MOESM4_ESM.doc-2-AFF2
Caption: Supplementary material 4 (DOC 275 kb)

Genes (9): AMER1, CXorf58, DACH2, DNAAF6, ERAS, ESX1, F8A1, FAM120C, GABRQ
Column: 439_2011_1007_MOESM4_ESM.doc-2-CXorf40B
Caption: Supplementary material 4 (DOC 275 kb)

Genes (6): GPR101, GRIA3, IGSF1, IL1RAPL2, IRS4, KLHL34
Column: 439_2011_1007_MOESM4_ESM.doc-2-GPC3_a
Caption: Supplementary material 4 (DOC 275 kb)

Genes (6): HMGN5, MMGT1, NDUFA1, NDUFB11, NR0B1, PNCK
Column: 439_2011_1007_MOESM4_ESM.doc-2-MBTPS2
Caption: Supplementary material 4 (DOC 275 kb)

Genes (8): RAB33A, RPL13, SLC7A3, SLITRK4, SOX3, TBX22, TCEAL3, TSR2
Column: 439_2011_1007_MOESM4_ESM.doc-2-POU3F4
Caption: Supplementary material 4 (DOC 275 kb)

Genes (7): XK, XKRX, ZC4H2, ZCCHC12, ZDHHC15, ZIC3, ZNF711
Column: 439_2011_1007_MOESM4_ESM.doc-2-UPRT_b
Caption: Supplementary material 4 (DOC 275 kb)

Genes (42): ABCB7, AMOT, ARHGAP6, ARMCX2, BGN, CDX4, CENPI, CFAP47, DUSP9, ENOX2, FRMPD4, IL1RAPL2, KLHL34, MAOB, MORF4L2, MSN, MTMR8, NAA10, PDHA1, PHKA2, PIGA, POU3F4, PRPS1, PSMD10, RENBP, RLIM, RP2, RRAGB, SAT1, SH3KBP1, SRPK3, STEEP1, TCEAL2, TCEAL3, TMEM187, TMSB4X, TRPC5, TSPAN7, UPF3B, UXT, WDR44, ZBTB33
Column: 439_2011_1007_MOESM4_ESM.doc-3-gene_name
Caption: Supplementary material 4 (DOC 275 kb)

Genes (35): AGTR2, ARHGEF6, AVPR2, BRCC3, CD40LG, CHM, CLIC2, COL4A6, COX7B, CXCR3, DCX, EDA, F8, GABRA3, GPR173, GRPR, HDAC8, HMGN5, IL1RAPL1, IL2RG, KCND1, LHFPL1, P2RY10, PCSK1N, SASH3, SH2D1A, SH3BGRL, TASL, TCEAL9, TIMP1, TLR7, TMEM35A, WAS, ZMYM3, ZNF75D
Column: 439_2011_1007_MOESM4_ESM.doc-6-gene_name
Caption: Supplementary material 4 (DOC 275 kb)

Paper: PMC3132437
